Paper: PMC9922273
Gene lists read by software from the paper's tables and supplementary files (Rummagene). Names were converted to human gene symbols, whatever the organism studied; row order is not kept.

Column: 41531_2023_Article_461.nxml--Gene_Symbol
Caption: cis-pQTLs, we identified statistically significant evidence for causation for 68 proteins in CSF (Table **2**)  Parkinson’s disease causal proteins from CSFGPNMBaFCGR2BFCGR2ACTSBHLA-DQA2bCD38HPLTFHAVCR2BST1bCLEC3BHAPLN1MANEANQO2ARSAaLGALS3IL1RL1PAMTPSAB1HSP90B1GLCEMANSC4RABEPKICAM1C4Bb,cLCTbSIRPB1C4Ab,cPCSK7IL9CLN5aAGTCD274RBP7PLA2G7EGFASIPTPSB2ACP1RNASE3A4GALTDSCAMCOLEC11SPOCK2VWA2RPN1ADAMTS4PDCD1LG2PRTN3ADGRE2RNASE2MPIG6BSIGLEC9TAPBPLLRP12aDNAJC30CCL15VTNNUCB1TRHPOSTNPLXNB2aIL18R1IDUACFDGGHaFGFRL1LMAN2L
Genes (68): A4GALT, ACP1, ADAMTS4, ADGRE2, AGT, ARSA, ASIP, BST1, C4A, C4B, CCL15, CD274, CD38, CFD, CLEC3B, CLN5, COLEC11, CTSB, DNAJC30, DSCAM, EGF, FCGR2A, FCGR2B, FGFRL1, GGH, GLCE, GPNMB, HAPLN1, HAVCR2, HLA-DQA2, HP, HSP90B1, ICAM1, IDUA, IL18R1, IL33R, IL9, LCT, LGALS3, LMAN2L, LRP12, LTF, MANEA, MANSC4, MPIG6B, NQO2, NUCB1, PAM, PCSK7, PDCD1LG2, PLA2G7, PLXNB2, POSTN, PRTN3, RABEPK, RBP7, RNASE2, RNASE3, RPN1, SIGLEC9, SIRPB1, SPOCK2, TAPBPL, TPSAB1, TPSB2, TRH, VTN, VWA2

Column: 41531_2023_Article_461.nxml--Subcohort
Genes (32): ARSA, CA10, CCL14, CD2, DLK1, FRZB, GBA1, GCH1, GPI, HAMP, IL17A, LPO, LRRK2, LRRTM4, NEFH, NETO1, PTHLH, PTPRR, RAB31, RELT, RIPK2, ROBO3, RSPO4, SEMG2, SHANK1, SIAE, SMPD1, SPINK9, TENM4, TXN, VEGFA, VIP
